Paper: PMC12710895
Source: Rummagene, which extracts columns of genes from supplementary tables. Genes are given as human symbols even where the study used another organism, and not in the table's order.

Column: KHVI_21_2595774.nxml-Table_2-TLRs
Genes (5): TLR9, TLR5, TLR4, TLR3, TLR2
